Paper: PMC9986671 (part 6 of 57)
Source: Rummagene, which extracts columns of genes from supplementary tables. Genes are given as human symbols even where the study used another organism, and not in the table's order.

Column: 41598_2023_30892_MOESM3_ESM.xlsx-GSE5281-Unnamed_204
Caption: infection (Fig. 1a and Supplementary 1). Pathway Analysis of upregulated genes showed AGE-RAGE and p5**3**  Supplementary Information 3
Genes (43): ADAM17 AP4B1 CALU CCNL1 CLN3 CNBP COL5A1 CTDSP2 CWF19L2 DHX37 EIF3D EIF3H ENPP2 GMPR2 GRIK5 GTF3C4 HIBADH HIF1AN HNRNPA3 ID3 KHK LIMCH1 LYSMD3 MANBAL MRPS10 MRPS33 NANS NDUFA2 PCLO PCM1 PIK3C3 PPM1L RAE1 RANBP10 RFC5 RNF13 RPA3 SERTAD1 SYT11 TP53 TTC23 XBP1 YIPF3

Column: 41598_2023_30892_MOESM3_ESM.xlsx-GSE5281-Unnamed_205
Caption: infection (Fig. 1a and Supplementary 1). Pathway Analysis of upregulated genes showed AGE-RAGE and p5**3**  Supplementary Information 3
Genes (48): ACTR1B AHI1 CALR CCT4 CDC5L CRH DPCD DPY30 EIF2B1 EIF3I EIF5B ENC1 EPAS1 EPHA4 ESYT1 FAM168B FEM1A GBE1 GNAQ HDAC1 HNRNPAB IGFLR1 INTS10 MRPS34 NDUFAF3 NOL12 NUDCD3 OXLD1 PBRM1 PDCD2 PEX16 PIK3R4 PPIH RMND1 SFMBT2 SLC12A7 SLC25A36 SPRYD7 SPTLC2 STYK1 TAF8 TFB1M TOP1 TSPAN4 UBE2N WNK1 XRCC2 ZBTB49

Column: 41598_2023_30892_MOESM3_ESM.xlsx-GSE5281-Unnamed_206
Caption: infection (Fig. 1a and Supplementary 1). Pathway Analysis of upregulated genes showed AGE-RAGE and p5**3**  Supplementary Information 3
Genes (45): BCAS3 CALN1 CEP164 COA6 COX7C EIF3E ELF4 EPHA7 FAM3C FGF18 GIT2 HERPUD2 HIBADH HM13 INPP4A KALRN KIAA0232 KIF1B MAGT1 MAP1LC3B MGST3 MMAB MRPS17 MRPS27 MRPS30 OTUD7B OXR1 PARL PLEKHA7 PPP1R12B RANBP10 RASSF8 REV3L SPC24 SRSF1 STUB1 SURF6 TCERG1 TRIM35 TRIM59 UBE2K UIMC1 USE1 VEGFA ZNRF3

Column: 41598_2023_30892_MOESM3_ESM.xlsx-GSE5281-Unnamed_207
Caption: infection (Fig. 1a and Supplementary 1). Pathway Analysis of upregulated genes showed AGE-RAGE and p5**3**  Supplementary Information 3
Genes (47): ARL6IP1 ATXN10 BAIAP2 BBS9 BDP1 CACYBP CAVIN1 COA5 COX5B DEGS1 DENND3 EIF3H EIF4E2 ENTPD4 EPHA4 FBXL14 FHOD1 HERPUD2 HSPA12A INPP4B KCNN2 MGA MIEN1 MKRN2 MRPS12 MRPS26 MYO19 NAA15 NCOA2 NFS1 NUDCD3 PCM1 PEMT PHTF1 PHTF2 PLEC PPP1CA PPP3CB PSMD11 RFC3 SPRYD7 SRSF1 SUPT4H1 TASOR USPL1 VEGFA ZCCHC17

Column: 41598_2023_30892_MOESM3_ESM.xlsx-GSE5281-Unnamed_208
Caption: infection (Fig. 1a and Supplementary 1). Pathway Analysis of upregulated genes showed AGE-RAGE and p5**3**  Supplementary Information 3
Genes (45): AGTRAP AKAP10 ARRB2 ATP5PF ATP6V1C1 CDC42 COX7B EIF3F EPM2AIP1 GALNT17 GOLPH3L GPAA1 INTS9 JADE2 KIF1B LDB1 MAK16 MAPK1 MYO19 NDUFB10 NSD2 ORMDL1 PCM1 PCNP PDCD2 PNRC2 PPP1R12A RFC3 RPS6KC1 SDK2 SFT2D2 SLC25A4 SLC3A2 SLIRP SMARCA4 SMARCC1 SPATC1L STARD3NL STK17B TFB2M THUMPD3 TTC23 TTC9 TXNL1 ZBED5

Column: 41598_2023_30892_MOESM3_ESM.xlsx-GSE5281-Unnamed_209
Caption: infection (Fig. 1a and Supplementary 1). Pathway Analysis of upregulated genes showed AGE-RAGE and p5**3**  Supplementary Information 3
Genes (44): ACOT13 ACTR6 AKAP11 AKAP13 APRT ASXL1 BLTP2 CCDC126 CCDC174 CCNYL1 CROT CTNS CTSB DDX1 EIF3F EIF3J ESYT1 HECTD1 HES1 HMGCLL1 HNRNPLL HP1BP3 KRIT1 MON1A MRPS15 MYO9B NDUFB2 NECAP2 NEDD8-MDP1 NSMCE1 ORMDL2 PEDS1-UBE2V1 PWP1 RO60 SEC22A SEC31A SREBF2 SSX2IP STAG1 TNFAIP8 UBE2Z ULK2 UNC79 ZFP2

Column: 41598_2023_30892_MOESM3_ESM.xlsx-GSE5281-Unnamed_210
Caption: infection (Fig. 1a and Supplementary 1). Pathway Analysis of upregulated genes showed AGE-RAGE and p5**3**  Supplementary Information 3
Genes (48): ACTN4 ACTR1B ADAM10 AHSA1 AP4E1 AP5M1 CAND1 CORO6 COX6C CSRNP2 CTSA DEPDC7 EIF3A ELAC2 ERMARD FNIP1 FOXD1 FOXK2 GAPDH HIBADH HTRA2 ICAM1 IL17D KIF13B LDB1 MAD2L1 MCOLN1 MKKS MLX MRPS2 NECAP1 NELL2 NGLY1 NTNG1 NXT2 OCIAD1 PCNT RAP2B RBBP4 RNFT2 ROMO1 SNIP1 TFB1M TMEM170A TNFAIP1 TNRC6B TRIM38 VDAC2

Column: 41598_2023_30892_MOESM3_ESM.xlsx-GSE5281-Unnamed_211
Caption: infection (Fig. 1a and Supplementary 1). Pathway Analysis of upregulated genes showed AGE-RAGE and p5**3**  Supplementary Information 3
Genes (47): AFF3 AKAP13 ANK1 AP2A1 ATAD3A CANX CBS CCDC85C CCSER2 CDC73 CNKSR3 COX7B DCLRE1A DDIAS EIF3B EIF3D FOXK1 IL15 MAP3K3 MAPK6 MRPS14 MYO1F MYO9A MYSM1 NFAT5 NTNG2 PACRG PCF11 PDS5A PITPNC1 PRPF40A RAC1 RPS15 SCFD2 SDF4 SLC25A13 SLC25A38 SNRPB2 TFIP11 TTC32 UBE3B UPRT VDAC1 WEE1 XTBD1 ZFP91 ZNF91

Column: 41598_2023_30892_MOESM3_ESM.xlsx-GSE5281-Unnamed_212
Caption: infection (Fig. 1a and Supplementary 1). Pathway Analysis of upregulated genes showed AGE-RAGE and p5**3**  Supplementary Information 3
Genes (46): ACTR1A ARHGEF2 BABAM2 CACYBP CCDC126 CFAP20 CTSS DNAJB11 DYNC1H1 EPG5 KLF5 KLHL42 LRP8 MAN1A2 MIDN MMD NAGK NUDT1 NUP133 OXCT1 PABPC1 PAK1IP1 PCBP1 PEMT PITPNC1 PLEKHH3 RASSF3 RCC2 REV3L RNFT2 RSBN1L S100PBP SDF2 SEC23IP SLC10A7 SMARCAL1 STRADA SUMO1 TAGLN2 TFIP11 TLN2 TOR1AIP1 TRIM17 TTC27 UBE2Z WIPI2

Column: 41598_2023_30892_MOESM3_ESM.xlsx-GSE5281-Unnamed_213
Caption: infection (Fig. 1a and Supplementary 1). Pathway Analysis of upregulated genes showed AGE-RAGE and p5**3**  Supplementary Information 3
Genes (47): ACAD9 ACTG1 ACTR1B AFF1 AKR1A1 AP1G1 ASXL2 BBS4 CAD CCDC124 CCNI DCAKD DCLRE1C EEF1E1 EIF3K FAM76A FYCO1 GTF3C1 HARS2 KCTD13 METTL23 MRPS12 MYO5A NUDT3 NUDT5 NUDT7 PEX19 PLGRKT POLD1 PTMA QSOX2 RPS19 S100PBP SAP18 SLC22A3 SMC1A SRM SYNCRIP SYT11 TFB2M TIMM8B TMCC1 TMEM242 TMX4 WBP4 ZER1 ZNF703

Column: 41598_2023_30892_MOESM3_ESM.xlsx-GSE5281-Unnamed_214
Caption: infection (Fig. 1a and Supplementary 1). Pathway Analysis of upregulated genes showed AGE-RAGE and p5**3**  Supplementary Information 3
Genes (45): AKAP11 AKR7A2 ASPH ATP5MK BTN3A3 CCDC85B CELSR3 COX7C COX8A CTSD CTTNBP2NL GFOD1 GTF3C2 HIBADH HNRNPUL1 IMMP2L LYL1 MAP3K20 MICAL2 MIS18A MYBL1 NAPB NAT10 NDUFB11 NME1-NME2 OCIAD1 ORMDL1 PAICS PCBP2 PEX26 PTMA RBBP6 RPL36AL RWDD1 SIN3A SLC25A32 SORCS1 SPAG9 STX1A TGS1 TMEM87B TRAF7 TTI2 VIM ZBTB43

Column: 41598_2023_30892_MOESM3_ESM.xlsx-GSE5281-Unnamed_215
Caption: infection (Fig. 1a and Supplementary 1). Pathway Analysis of upregulated genes showed AGE-RAGE and p5**3**  Supplementary Information 3
Genes (47): AARS2 ACTG1 ACTR1A AIMP2 ARFGEF2 BECN1 CAB39 CAP1 CCND2 COMMD1 COMMD6 CSTF1 CTSB CXXC1 DIPK1B EIF3G EPB41 EPC1 GFOD2 IGF1 IKZF5 KLHL7 MAP1LC3B MIS18BP1 MRTFB N4BP2L2 NAPA NOA1 NSD2 OXLD1 PECAM1 PEX13 PPP6R2 PRF1 RAB28 SCN8A SH2D2A SLC25A36 SNRPD1 TIMM50 TOX4 TRDMT1 TRIM37 U2AF2 UCHL3 VTA1 WTAP

Column: 41598_2023_30892_MOESM3_ESM.xlsx-GSE5281-Unnamed_216
Caption: infection (Fig. 1a and Supplementary 1). Pathway Analysis of upregulated genes showed AGE-RAGE and p5**3**  Supplementary Information 3
Genes (46): ACTR1B ANLN AP4B1 ARL16 BABAM1 BNIP3 CANX CDC23 DCAKD EEF1D EFHC1 EIF3F EIF4H ELAPOR2 EPG5 GLRX GRK6 HILPDA ICAM2 IMMP1L MBTPS2 MIS18BP1 MKKS MRPS22 MRPS35 NDUFA5 NDUFB6 NIPSNAP3B OSMR OSTF1 OTUD5 PPIC RBBP7 RGS2 SDC3 SMARCA2 TMEM63C TNPO2 TNRC18 TRIM27 TRIM37 VMA22 ZBTB1 ZDHHC16 ZMYND11 ZNF512

Column: 41598_2023_30892_MOESM3_ESM.xlsx-GSE5281-Unnamed_217
Caption: infection (Fig. 1a and Supplementary 1). Pathway Analysis of upregulated genes showed AGE-RAGE and p5**3**  Supplementary Information 3
Genes (46): ACTR1A ARHGEF1 ATP5PD ATP5PF BBS9 COMMD3 COX14 COX8A EIF3B EIF3E ERMARD ETF1 EXT2 FAM3C FITM2 GFOD2 HM13 INTS10 KLHL20 KRIT1 LENG8 LYSMD1 MRPS18B MRPS33 MRTFA MST1 NARF NDUFAF7 OMA1 PEX14 RAP1GDS1 RAP2A RCHY1 RTN1 SBF1 SNRPD1 SNRPD3 SORCS3 SPG11 THUMPD3 TIMM8A TTC32 U2SURP WASF2 ZBED5 ZDHHC17

Column: 41598_2023_30892_MOESM3_ESM.xlsx-GSE5281-Unnamed_218
Caption: infection (Fig. 1a and Supplementary 1). Pathway Analysis of upregulated genes showed AGE-RAGE and p5**3**  Supplementary Information 3
Genes (46): AGTRAP ARID2 ARV1 ATP5MG ATP6V1E1 BBS7 CLCN6 COX5A DENND4A DEPDC5 E2F5 EIF3F FBXL15 FBXO3 ID2 IKZF1 ITFG1 KLHL7 MAN1B1 MIF MKRN2 MRPS23 MRPS34 MTRF1L NAT10 NAV2 NDUFB2 NUP133 OXCT1 PAICS PCDH19 POLR2L PRPF40A RAP2B RCHY1 REPIN1 RGMB SEL1L SLC25A36 SLC30A6 SPTAN1 SYS1 TNPO3 TTC12 WNK2 ZBTB4

Column: 41598_2023_30892_MOESM3_ESM.xlsx-GSE5281-Unnamed_219
Caption: infection (Fig. 1a and Supplementary 1). Pathway Analysis of upregulated genes showed AGE-RAGE and p5**3**  Supplementary Information 3
Genes (46): ACOT13 BBS12 BCAS2 CALM1 CD53 CFLAR COMMD4 CXXC1 EIF4E EPC1 FBXO7 GCLM KCTD13 LDLRAD4 MRPS21 MXI1 NDUFAF5 NEXN NKAIN4 NUDT9 OTUD7B PCM1 PIKFYVE PPM1G PRDM4 PTMA RGMA RRM1 SDF2 SGSM2 SLC1A2 SLC25A4 SLC3A2 SNX9 SYN1 TFB2M TIMM44 TRIM38 TTBK2 TTC31 U2SURP UNC79 YWHAZ ZGPAT ZNRF1 ZWINT

Column: 41598_2023_30892_MOESM3_ESM.xlsx-GSE5281-Unnamed_220
Caption: infection (Fig. 1a and Supplementary 1). Pathway Analysis of upregulated genes showed AGE-RAGE and p5**3**  Supplementary Information 3
Genes (46): ADAM10 ANO6 AP4B1 ARFGEF2 ATP5F1B BAX BNIP3 CACYBP CCAR2 COX8A DDHD1 DNAJB14 EIF3A EIF3D EIF5B ELF1 ETV5 GALK2 GUF1 INTS7 KCNN3 MAPRE3 MN1 MRAP2 MRPS33 NDUFAB1 NEDD8-MDP1 NME1 NUP160 PIKFYVE PUF60 RAB24 RELA RO60 SEC14L1 SEC23IP SLC25A11 SMARCA4 SMARCC2 SNRPD3 SREBF2 SUPT3H U2AF1 UBE3D UBQLN4 WASL

Column: 41598_2023_30892_MOESM3_ESM.xlsx-GSE5281-Unnamed_221
Caption: infection (Fig. 1a and Supplementary 1). Pathway Analysis of upregulated genes showed AGE-RAGE and p5**3**  Supplementary Information 3
Genes (44): APRT BBS9 BCS1L CCDC88A COMMD6 COX6A1 CRELD1 CTTNBP2NL DEPDC7 DNAJB14 DNAJB9 EIF3A EIF3M EIF4B ELOA FBXL7 FBXO9 FOXRED1 GFOD1 GNG3 KIF2A LPIN2 MRPS28 MSR1 NDUFAF1 OXLD1 PCNP PGBD5 PHF19 PTPN9 RAD1 RBBP7 ROBO1 SEC22C SGSM2 SMIM13 SPG21 TFB2M TMEM242 TP53 TTC19 TTC7A UVSSA ZDHHC3

Column: 41598_2023_30892_MOESM3_ESM.xlsx-GSE5281-Unnamed_222
Caption: infection (Fig. 1a and Supplementary 1). Pathway Analysis of upregulated genes showed AGE-RAGE and p5**3**  Supplementary Information 3
Genes (42): ACAD8 ALG8 ALS2 ARVCF ASB8 ATP5F1E CDC40 CDC42 CSTF3 DHX35 DTNB EEF1D EIF3B ERN1 FAM20B HDGF HERC5 KIAA0825 KIF2A LRRC8A MAP3K1 MKRN1 NDUFA7 NFAT5 NUP188 PABPN1 PBRM1 PCSK2 RBM28 RHOQ RPS27 SLC25A20 SLC25A36 SUPT3H TAX1BP1 TIMM50 TOX4 TTC17 TTC7A USF2 XPO5 YARS2

Column: 41598_2023_30892_MOESM3_ESM.xlsx-GSE5281-Unnamed_223
Caption: infection (Fig. 1a and Supplementary 1). Pathway Analysis of upregulated genes showed AGE-RAGE and p5**3**  Supplementary Information 3
Genes (44): ATP6V1G1 BARHL1 CANX DHRS7B DNAJA2 EEF1A1 ELF4 ERI2 FAM78B FNIP1 HNRNPA3 ID2 IFT27 IFT46 KCTD10 LGALS3 MRPS27 MYO9B NCOA7 NMD3 ORMDL2 PABPC1 POLD1 POLE4 RAD1 RAP2A RAP2C RBM25 RFESD RPP38 SLC25A28 SMARCAL1 SMARCD2 SPAG16 STX12 TACO1 TCERG1 TENT2 TOX4 TTC17 UBXN7 VKORC1 ZNF622 ZNF704

Column: 41598_2023_30892_MOESM3_ESM.xlsx-GSE5281-Unnamed_224
Caption: infection (Fig. 1a and Supplementary 1). Pathway Analysis of upregulated genes showed AGE-RAGE and p5**3**  Supplementary Information 3
Genes (43): AIDA BLVRB CCT7 CD36 CNKSR3 CRELD1 ECH1 EIF4A3 FAM3C FXR1 GALC HERPUD2 HLTF INTS12 ISCA1 KIF9 KRAS LGALS1 MICAL3 MICU1 MMAB MRPS21 MTR NDUFB6 NDUFV3 NUDT5 PARD6A PPIA RAP2B RNF103-CHMP3 RO60 RSPH3 SLC25A23 SRP19 ST8SIA5 SUB1 TBC1D20 TGS1 TOMM40 TRMT13 UGGT1 VMA22 ZFP91

Column: 41598_2023_30892_MOESM3_ESM.xlsx-GSE5281-Unnamed_225
Caption: infection (Fig. 1a and Supplementary 1). Pathway Analysis of upregulated genes showed AGE-RAGE and p5**3**  Supplementary Information 3
Genes (42): ACOT13 ALG5 ATP5F1B CANX CBR1 CCS CUEDC1 DERL2 E2F5 ERI3 GEMIN6 KCTD13 KDELR1 LYL1 MAK16 MGA MICAL2 MICU1 MKNK2 MRPS25 MSL1 NARF NUDT6 PCID2 PCNT PCSK1 PEMT PRPF40A PTMA RASSF5 REST RHPN2 SCN3B SLIRP TP53INP2 TRIM41 TTC23 TXNDC12 UFC1 USPL1 VCPIP1 VEGFA

Column: 41598_2023_30892_MOESM3_ESM.xlsx-GSE5281-Unnamed_226
Caption: infection (Fig. 1a and Supplementary 1). Pathway Analysis of upregulated genes showed AGE-RAGE and p5**3**  Supplementary Information 3
Genes (44): AASDHPPT ACOT13 ADAM10 ARPC4-TTLL3 ATP9B AVPI1 CACYBP CAND1 CDC20 CIRBP CNBP DEAF1 EPC1 FAM32A FEM1A FJX1 ID3 IL9R KCTD18 KRAS MAGED2 MRPS30 NAPA NCOA3 NDUFV2 NRP1 NUP188 PACRG PAK1IP1 POLE3 PPIB PTBP3 PTDSS2 RAB11FIP4 RCBTB1 SGSM3 TAF3 TAX1BP1 THUMPD3 TRA2A TSPAN4 UBQLN1 UFC1 ZMYND19

Column: 41598_2023_30892_MOESM3_ESM.xlsx-GSE5281-Unnamed_227
Caption: infection (Fig. 1a and Supplementary 1). Pathway Analysis of upregulated genes showed AGE-RAGE and p5**3**  Supplementary Information 3
Genes (43): AP4E1 ATG4D CASK CCAR1 CDC37L1 CNTLN DDR2 DERL1 EEF1E1 EIF1B EPHB2 ERCC8 FAM32A GRINA HERC4 IMMT MBOAT7 MRPS22 MRPS23 NUP37 OST4 OTUD3 PCSK2 PHYHIP PODXL2 PPCS PPIA PPM1G PTP4A1 PTPRR RAB7A RCOR3 RTBDN SDHC SEC23B SORT1 SREBF2 TAX1BP1 TBP TGS1 TRIM28 UBE3D ZBED5

Column: 41598_2023_30892_MOESM3_ESM.xlsx-GSE5281-Unnamed_228
Caption: infection (Fig. 1a and Supplementary 1). Pathway Analysis of upregulated genes showed AGE-RAGE and p5**3**  Supplementary Information 3
Genes (44): ADAM17 ALG3 ANO6 ARPC5L ARVCF ATP5F1E BNIP1 CDK11A CNNM2 COX5A DCTN6 DDX6 DNAJC3 DUS2 EGR4 G2E3 GPD1L HERC5 HNRNPAB INTS9 LNP1 NAPB NAT10 NCBP1 ORMDL1 PEBP1 PEDS1-UBE2V1 PELO PTMA PTPRM PTPRT RASSF3 SLC25A28 SLC25A38 SLU7 SMARCA2 SNRPD2 TP53 UBE2I UBE4B UBQLN4 UBXN2A ZFHX3 ZFR

Column: 41598_2023_30892_MOESM3_ESM.xlsx-GSE5281-Unnamed_229
Caption: infection (Fig. 1a and Supplementary 1). Pathway Analysis of upregulated genes showed AGE-RAGE and p5**3**  Supplementary Information 3
Genes (42): ATP9B BNIP2 C2CD2L CAMKK1 CARF CSDE1 CWF19L2 DIABLO ENTR1 EPN1 FAM32A FAM78B HERC1 HNRNPU ID2 KIF11 KLHL21 MFSD11 MRPS33 MYO19 NAPA NECAP2 PDHA1 PUF60 RASSF3 RPL36AL RRBP1 SDHA SERTAD1 SLC12A9 SLC44A5 SLC7A11 SUN2 SUPT3H TMPRSS6 TOX4 TRAF6 USF2 VPS29 ZFAND6 ZNF704 ZNF91

Column: 41598_2023_30892_MOESM3_ESM.xlsx-GSE5281-Unnamed_230
Caption: infection (Fig. 1a and Supplementary 1). Pathway Analysis of upregulated genes showed AGE-RAGE and p5**3**  Supplementary Information 3
Genes (42): ARHGEF2 ASAP1 BABAM2 BRCA1 CD320 CELSR3 CFDP1 DHX37 EIF3M EPC1 GAK GLS HSD17B7 HSF2 INPPL1 INTS4 IQSEC1 KLHL22 MKKS MNT MRPS30 MRPS33 MRPS34 NLE1 NRP1 NSMCE1 OMA1 PABPC1 PCCB POLR2B PPP1R14B PSPC1 RHOB RSPH3 SDHB SEC23B TES TTC14 TTI2 UBA6 UBE2C WASL

Column: 41598_2023_30892_MOESM3_ESM.xlsx-GSE5281-Unnamed_231
Caption: infection (Fig. 1a and Supplementary 1). Pathway Analysis of upregulated genes showed AGE-RAGE and p5**3**  Supplementary Information 3
Genes (44): AAMP ALG3 ARL6IP6 ATP6V1E1 ATP6V1G2 ATR CELSR3 CHRDL1 CLCN3 COX5B DEPDC5 DHDDS DNAJB11 DPH5 DYNC1I2 EIF3I EIF3K EMC2 ERCC3 ETS2 EVA1B GSPT1 IQSEC3 KIF9 NDUFS7 ORMDL2 PAF1 PGRMC2 POLR2E PPA2 PSEN2 RNF24 RPUSD4 RRM1 RRP1 RXRA SLC7A11 SUN1 TENM2 TJAP1 TRIM59 TTC5 VTA1 ZDHHC23

Column: 41598_2023_30892_MOESM3_ESM.xlsx-GSE5281-Unnamed_232
Caption: infection (Fig. 1a and Supplementary 1). Pathway Analysis of upregulated genes showed AGE-RAGE and p5**3**  Supplementary Information 3
Genes (42): AMFR ANK2 ASXL2 CALM3 CCNG1 CDK5RAP1 CLN8 CNOT10 COX5B CREG1 DEGS1 EIF3J EIF4B ELOC ETS2 GFM2 GORASP2 HSF2 KCTD10 MICU1 NARS1 NRP2 PCNP PIK3C3 PLAA PTPRF RNF144B SAP18 SEC14L1 SLC12A7 SMARCC2 SMC5 SPTBN1 SRRM2 ST8SIA3 SYNCRIP TAX1BP1 TBC1D20 TBP TOR1AIP2 TTC19 UBTD2

Column: 41598_2023_30892_MOESM3_ESM.xlsx-GSE5281-Unnamed_233
Caption: infection (Fig. 1a and Supplementary 1). Pathway Analysis of upregulated genes showed AGE-RAGE and p5**3**  Supplementary Information 3
Genes (43): ACTG1 ACVR1B AP1S2 ATP6AP1 ATP6V1G1 CAB39 CMC2 COX5A DNAJC8 EIF3G ELOA FAM3C FKBP14 FOXJ3 GIN1 GIT2 IGSF9B KLHL12 MED13L MSX1 NAPB NASP NDUFA7 NDUFAB1 NUDCD3 PABPC1 PAK6 PEX3 PPA2 PPCS PSPC1 RAF1 RAP2B SHOC2 SLC25A32 SLIRP SMC6 SUB1 TAB2 TENM4 WARS2 XRCC5 ZNF500

Column: 41598_2023_30892_MOESM3_ESM.xlsx-GSE5281-Unnamed_234
Caption: infection (Fig. 1a and Supplementary 1). Pathway Analysis of upregulated genes showed AGE-RAGE and p5**3**  Supplementary Information 3
Genes (43): ADSS2 ALG5 ANKLE2 ANKMY2 CAP2 CCT7 CLDN15 DAGLB DERL1 DOT1L EBF1 EIF1B EIF3C HIGD1A HNRNPA3 HOMER3 IGF1R INTS6 KIAA0232 LSM14A MIS18BP1 MRPS11 MSRA NAPA NDUFS3 NPM1 NSMCE2 NUP133 PCNT PDCD2 PGGT1B POLE3 PPOX PSME3IP1 RAD1 RPP38 SLC35E1 SLC35F3 SMC3 TRIM17 TSG101 UBA1 WDFY2

Column: 41598_2023_30892_MOESM3_ESM.xlsx-GSE5281-Unnamed_235
Caption: infection (Fig. 1a and Supplementary 1). Pathway Analysis of upregulated genes showed AGE-RAGE and p5**3**  Supplementary Information 3
Genes (44): ADD1 ARPC5L ATP6AP2 CALR CIRBP DYNC1I2 EIF3E ELOC EMC9 ERCC5 FAM3C FBN1 HNRNPA0 HP1BP3 IMP4 ISCA1 KCTD10 MAP3K1 MAP3K3 MFSD11 NCOA1 NDRG1 NDUFB11 NEDD8 NUP54 PAICS PCID2 RAF1 RPA1 RTF2 SLC35F5 SLC7A11 SOS2 SPC24 TAX1BP1 TP53 TRIM41 VAPA VPS36 WDR89 WNK1 XIAP ZFP14 ZNRD2

Column: 41598_2023_30892_MOESM3_ESM.xlsx-GSE5281-Unnamed_236
Caption: infection (Fig. 1a and Supplementary 1). Pathway Analysis of upregulated genes showed AGE-RAGE and p5**3**  Supplementary Information 3
Genes (42): AARS2 ACTR1A AGPAT4 ARL6IP1 CALM1 CCT6A CD47 CD59 COX15 DDX42 DHDDS EIF3D FLYWCH2 HNRNPU IFT46 MAP3K3 MFSD11 MRPS33 MRTFA MYO5B MYO9A NCOA2 NDUFA6 NFAT5 NTAQ1 NUP210 OTUD5 PCNP PEX16 PEX19 POR PPIA PSIP1 PTPRM RAB14 SDF2 SLC12A2 TGM2 TOR1AIP1 VPS29 YIPF5 ZFP14

Column: 41598_2023_30892_MOESM3_ESM.xlsx-GSE5281-Unnamed_237
Caption: infection (Fig. 1a and Supplementary 1). Pathway Analysis of upregulated genes showed AGE-RAGE and p5**3**  Supplementary Information 3
Genes (42): AIMP2 ALG3 ATP2A2 CARD10 CCNB1 CHD4 COX15 COX18 DHX9 DNAAF1 EXOSC4 FOXD1 GLS HARS2 HINT3 ID4 LCMT1 MGME1 MMAB MNT MRPS30 MXRA7 NARF NUDT9 PBRM1 PLEKHA3 PTK2B PTMA PTPN2 RCOR3 RRP1 SHQ1 SHROOM2 SIPA1L2 SLC3A2 SMARCD2 SORT1 TFG THAP6 THUMPD3 TTC1 VAPB

Column: 41598_2023_30892_MOESM3_ESM.xlsx-GSE5281-Unnamed_238
Caption: infection (Fig. 1a and Supplementary 1). Pathway Analysis of upregulated genes showed AGE-RAGE and p5**3**  Supplementary Information 3
Genes (43): AARS1 AIMP1 ANLN CALM1 CFDP1 COX18 COX6C CSNK1E CWF19L2 CYC1 DELE1 EIF1B EIF3A ELK4 ELOC EXOSC1 EXOSC4 HTRA2 MGA MTR NAMPT NDUFA7 NFYB NKIRAS1 PCID2 PCNP PCSK5 PEX13 PNPLA8 PPM1K PRKCE RBM38 RO60 SEC23IP SLC20A1 STARD3NL SYS1 SYT11 TBC1D20 TP53 TRIAP1 TXNDC11 WARS1

Column: 41598_2023_30892_MOESM3_ESM.xlsx-GSE5281-Unnamed_239
Caption: infection (Fig. 1a and Supplementary 1). Pathway Analysis of upregulated genes showed AGE-RAGE and p5**3**  Supplementary Information 3
Genes (43): ACTR3B AFF4 APTX CCNG2 CNST CSTF3 EIF3B ELOC ETV5 EXOSC1 GALNT6 GGNBP2 HSD17B12 IBA57 IDH3G KIF13A MFSD11 MGAT4B MIB2 NCOA3 NDUFAF7 NUP160 ORMDL1 PAK4 PCSK2 PGGT1B PLD3 PPA1 PPIH PWP2 REV1 RPS27 SH3RF1 SMC5 TAF1D TGIF1 TXNL1 UBE2I USPL1 VEGFA VMA22 WBP1L ZSCAN32

Column: 41598_2023_30892_MOESM3_ESM.xlsx-GSE5281-Unnamed_240
Caption: infection (Fig. 1a and Supplementary 1). Pathway Analysis of upregulated genes showed AGE-RAGE and p5**3**  Supplementary Information 3
Genes (43): BARHL1 BBS9 BCL2L2-PABPN1 CARS2 CCAR2 CCNYL1 CDC5L CSPP1 DRG2 ECHDC1 ELOC FUBP1 GAB1 GALNT2 HIBADH HUS1 LACTB2 LUC7L MAP3K1 MLH1 MRPS23 MYSM1 OXLD1 PDHA1 PGRMC2 RBM14 RFESD ROBO1 SEC23IP SMC3 STK17B SUPT4H1 TBC1D2B TIMM50 TMEM170A TSPAN31 TTC9 TXNL1 UBE2Z VCPIP1 ZBTB1 ZBTB4 ZNF585A

Column: 41598_2023_30892_MOESM3_ESM.xlsx-GSE5281-Unnamed_241
Caption: infection (Fig. 1a and Supplementary 1). Pathway Analysis of upregulated genes showed AGE-RAGE and p5**3**  Supplementary Information 3
Genes (43): AP3M1 BMS1 CAT CCNYL1 CFDP1 CPLANE2 DCAKD DCUN1D1 DDHD2 DHRS7B ELK4 EPB41L4B EPOR FKBP14 GABPA GTPBP1 HERC2 KHSRP KITLG LUC7L MAN1A2 MGAT5 MPHOSPH10 MRPS2 NDUFAF1 NECAP1 NME1-NME2 NUP214 PAK2 PANK2 PPCS PPIA PPP1R3B PTPRT PTTG1IP RGMB RTN4IP1 THUMPD3 TSNAX TTC4 TTC7A UBE2A YIPF3

Column: 41598_2023_30892_MOESM3_ESM.xlsx-GSE5281-Unnamed_242
Caption: infection (Fig. 1a and Supplementary 1). Pathway Analysis of upregulated genes showed AGE-RAGE and p5**3**  Supplementary Information 3
Genes (42): AKAP11 ANO3 APTX ATG12 CAD CCT2 CCT4 CCT8 CDC5L CHPT1 DPAGT1 EIF4H ISCA1 MBNL1 MON2 MRPS21 NAGK NMD3 NOL11 OTUD5 PABIR1 PPA2 PPID PTGES2 RALB RNASEH1 RNPS1 RPL36A-HNRNPH2 RPS19 SARAF SDHA SGSM2 SUB1 TECR TMEM151A TRA2B TXNDC12 UBE2T UBE2W UBE2Z VPS18 YWHAH

Column: 41598_2023_30892_MOESM3_ESM.xlsx-GSE5281-Unnamed_243
Caption: infection (Fig. 1a and Supplementary 1). Pathway Analysis of upregulated genes showed AGE-RAGE and p5**3**  Supplementary Information 3
Genes (41): ANP32B AP2A1 ATP5PD CD2BP2 CDC37 CNST COX11 DAAM1 DIABLO DNAAF2 EDN1 EEF1A1 EIF3K ENC1 ETS1 FLAD1 GET4 GSPT2 KIF2A LMTK2 MAP3K3 MBNL1 MYO19 MYO9A NOL12 NUDT5 PANK3 PCSK1 PEX2 PNPLA4 PSME3IP1 RANBP2 SCARB2 SRP19 TFB2M TGS1 TTC1 TTC8 UVSSA VPS54 WIPF2

Column: 41598_2023_30892_MOESM3_ESM.xlsx-GSE5281-Unnamed_244
Caption: infection (Fig. 1a and Supplementary 1). Pathway Analysis of upregulated genes showed AGE-RAGE and p5**3**  Supplementary Information 3
Genes (43): AGGF1 ALCAM AP2B1 APH1A APTX ASXL1 BABAM1 BABAM2 BBS9 CALR CCDC167 CCNG2 COMMD4 COX10 CYTH2 DCAF7 DDX59 E2F2 ETS2 GCLC KBTBD6 LAP3 MKRN1 NARF NOG NUDT3 NUP210 PEX1 PIK3R1 PITPNM3 PPP2R1A PYROXD1 RANBP3 TMEM151B TMEM256 TRAF3IP2 TRIM13 TTC1 UBA6 WBP11 WDR74 WDR82 YES1

Column: 41598_2023_30892_MOESM3_ESM.xlsx-GSE5281-Unnamed_245
Caption: infection (Fig. 1a and Supplementary 1). Pathway Analysis of upregulated genes showed AGE-RAGE and p5**3**  Supplementary Information 3
Genes (43): ANKRD6 ANO6 APPBP2 ATP5F1D CAND1 CARS1 COX18 COX6B1 DENND4A DNAAF2 DNAJA3 EHBP1L1 EIF1B EIF3I GAK GRHL1 GRIK5 HNRNPLL HP1BP3 KIZ KLHL7 NARF NCBP2 NUP42 OGFOD1 PAK1IP1 PEBP1 PJA1 PPP3CA PRKRA RAD1 RGS4 RPS21 SCRIB SLC10A7 SLC25A20 TFG TTC14 TXNDC12 UBE2G1 ZDHHC3 ZNF398 ZSCAN31

Column: 41598_2023_30892_MOESM3_ESM.xlsx-GSE5281-Unnamed_246
Caption: infection (Fig. 1a and Supplementary 1). Pathway Analysis of upregulated genes showed AGE-RAGE and p5**3**  Supplementary Information 3
Genes (44): ABRAXAS1 AKAP13 ANAPC13 ATG14 AUNIP BSDC1 CAMKK2 CAPN7 CELSR3 CHORDC1 CYB5D1 DDX1 DNAAF10 DPAGT1 DRG1 DROSHA EIF4E EPB41 FASTKD2 GBA2 GORASP2 HNRNPUL1 KIAA1958 KIF9 MRPS11 MYL12A MYO9B NBPF1 NCOA1 NGLY1 NUP188 NUP93 OTUD5 P4HB PNPLA4 RSPH3 SLC7A14 TBC1D8 TIMM44 TP53 TSPAN4 VEGFA WDFY1 ZSCAN31

Column: 41598_2023_30892_MOESM3_ESM.xlsx-GSE5281-Unnamed_247
Caption: infection (Fig. 1a and Supplementary 1). Pathway Analysis of upregulated genes showed AGE-RAGE and p5**3**  Supplementary Information 3
Genes (43): AARS2 ACTR1A AHI1 AP4E1 BNIP2 CARS1 CCDC125 DENND6B DHX9 DPY30 EIF3A ENPP5 ESF1 ESYT1 ETV5 GRIK2 HTRA2 KAT7 LRPAP1 MED13L MIB1 MIDN MLXIP MPHOSPH9 MYL12B NARS1 NDUFS6 OGDHL OTUD5 PRKCQ RAP2B RELCH ROPN1L RPP30 SARAF SH3BGRL SNRPD2 SREBF1 TAF4B TMX2 TSLIG3B TXNDC15 VPS28

Column: 41598_2023_30892_MOESM3_ESM.xlsx-GSE5281-Unnamed_248
Caption: infection (Fig. 1a and Supplementary 1). Pathway Analysis of upregulated genes showed AGE-RAGE and p5**3**  Supplementary Information 3
Genes (44): ACTA2 ACTG1 ACTR10 AHCYL1 ALDH6A1 BLVRB CAP2 COX7C DDX6 EDN1 GGNBP2 JUNB KIF2A LSM14A MAP1LC3B MBTPS2 MIS18A MKRN1 MPI MRTFB MZF1 NAT10 NUP205 OTUD5 PPP3CA PTK2B RCBTB1 RNGTT SEC31A SLC12A6 SLC30A4 SLC35D4 SNRPD1 SRP19 TAX1BP1 TBC1D31 TRIM37 UBE2J1 YIF1B ZBTB1 ZFAND6 ZNF395 ZNF398 ZSCAN32

Column: 41598_2023_30892_MOESM3_ESM.xlsx-GSE5281-Unnamed_249
Caption: infection (Fig. 1a and Supplementary 1). Pathway Analysis of upregulated genes showed AGE-RAGE and p5**3**  Supplementary Information 3
Genes (41): ACTR1B AKR7A2 BCL10 CCNI CCNL1 CDK5RAP2 COG8 COX20 DHX9 DMAC1 EAPP ELP1 HTRA2 IGFLR1 LGALS1 MAP1LC3B MBTD1 MKRN2 NBR1 NDUFAF7 NME1-NME2 NUDCD3 NUP188 OSGEP PABPC1 PEX7 PPIA PRKDC RRM1 SEC23IP SH3GL3 SKIC3 SLC30A1 SRP19 STAT5A TXNRD2 VIPAS39 VPS29 VPS36 ZHX2 ZNF397

Column: 41598_2023_30892_MOESM3_ESM.xlsx-GSE5281-Unnamed_250
Caption: infection (Fig. 1a and Supplementary 1). Pathway Analysis of upregulated genes showed AGE-RAGE and p5**3**  Supplementary Information 3
Genes (43): AATF ADAM10 AGGF1 ATP6V1G2 CAPN7 CAPZA2 CCNG1 CCNH CELSR3 COX20 CRTAC1 DDX28 EGR1 FEM1B HNRNPH3 HNRNPU HP1BP3 ICE1 MAP1LC3B MBNL1 MBTD1 MYCBP2 NAPA NPNT NUP188 NUP214 OGFOD1 PPIL3 PRMT8 PTDSS1 RANBP10 RNASEH1 SFPQ SKIC8 SLC12A9 ST3GAL1 SUOX TBC1D31 TMEM242 TTC32 UBXN2B VCP WDR62

Column: 41598_2023_30892_MOESM3_ESM.xlsx-GSE5281-Unnamed_251
Caption: infection (Fig. 1a and Supplementary 1). Pathway Analysis of upregulated genes showed AGE-RAGE and p5**3**  Supplementary Information 3
Genes (44): ALG8 ARPP19 CCND2 CEP76 COMMD9 COX6B1 DCTN2 EIF4A3 ERMARD GORASP2 HEATR1 IRAK4 KDM1A KHSRP MANBA MID1 NDUFAF3 NGLY1 NICN1 NIPAL3 NUDCD3 PCM1 PPME1 PRKCB PRKCI RAD1 RAI1 RCC2 RTN4IP1 SCARB2 SEL1L SLC4A2 SMARCAL1 TACO1 TINF2 TMEM248 TTC23 WARS2 WDR62 YAP1 ZBTB1 ZFAND6 ZNHIT2 ZNRD2

Column: 41598_2023_30892_MOESM3_ESM.xlsx-GSE5281-Unnamed_252
Caption: infection (Fig. 1a and Supplementary 1). Pathway Analysis of upregulated genes showed AGE-RAGE and p5**3**  Supplementary Information 3
Genes (43): ACTB AKAP10 ARV1 ATG14 CCND1 DYNC1I2 EEF1D ERCC1 EXOSC5 FAM120AOS GJC1 GRIP2 GRK4 GXYLT1 HMGB3 KAT7 KIF1B LDHA MAD2L1 MBNL1 MRPS18B NCS1 NOG NOL11 PHB2 PLCL2 PNKP RAB27B RER1 RTN4 SCARB1 SMARCC1 SNIP1 SNX2 TMEM245 TMEM256 TTF1 UBE3B USE1 ZBTB4 ZFAND6 ZNF703 ZNF84

Column: 41598_2023_30892_MOESM3_ESM.xlsx-GSE5281-Unnamed_253
Caption: infection (Fig. 1a and Supplementary 1). Pathway Analysis of upregulated genes showed AGE-RAGE and p5**3**  Supplementary Information 3
Genes (43): ATP2A2 BLOC1S6 CD84 CELSR3 COX6A1 COX7B COX8A CRNKL1 CRY2 CSTF2T DHX15 DHX33 DIMT1 DNAAF2 EEF1D ENC1 ERCC8 FOXJ3 GIN1 GOLGA7 GRK6 MBTD1 MNT MORC2 MYSM1 NDFIP2 NEDD8-MDP1 NUCKS1 NUP85 OSCAR OSTF1 PARD3 PTK2 RPP38 SLC35B4 SORCS3 TBC1D16 TSPAN4 WWC1 YARS2 ZDHHC4 ZNF91 ZSCAN31

Column: 41598_2023_30892_MOESM3_ESM.xlsx-GSE5281-Unnamed_254
Caption: infection (Fig. 1a and Supplementary 1). Pathway Analysis of upregulated genes showed AGE-RAGE and p5**3**  Supplementary Information 3
Genes (44): ADAM10 AKAP11 ARB2A ARID4B CCNJ COX10 COX8A CSPP1 CUEDC1 DCLRE1C DOK1 GFOD2 GPD1L IGF1R IMMT IMP3 JMJD6 MKKS MLEC MRPS15 NARS1 NDFIP1 NUP85 NXPE3 PBLD PDK1 PITPNC1 PLK4 PRKCE PRKCQ QSOX2 RHPN1 RPGRIP1L RRBP1 SBF2 SEC14L1 SHPK SLC22A23 SMARCA4 SRP14 TOMM20 UXT YARS1 ZNF706

Column: 41598_2023_30892_MOESM3_ESM.xlsx-GSE5281-Unnamed_255
Caption: infection (Fig. 1a and Supplementary 1). Pathway Analysis of upregulated genes showed AGE-RAGE and p5**3**  Supplementary Information 3
Genes (44): AFF1 AKR7A2 ATP6V1G1 B3GNT5 BTF3 CAMTA1 CARF CDK5RAP1 DNAJB11 ENDOD1 EXOSC3 FAM43A FOXD1 HDAC10 HERC2 ICMT LMTK2 MAN1B1 MFAP3L MIS18BP1 MRPS14 MRPS28 NARF NCOA2 NEU1 OSCAR PCID2 PCNP PPCS PSPC1 RALA RPL35A RRAGA SCAF11 SLC30A5 SLC3A2 ST3GAL1 TBP TTF1 UBE2I VPS29 WDR74 WNK1 WWC3

Column: 41598_2023_30892_MOESM3_ESM.xlsx-GSE5281-Unnamed_256
Caption: infection (Fig. 1a and Supplementary 1). Pathway Analysis of upregulated genes showed AGE-RAGE and p5**3**  Supplementary Information 3
Genes (44): ALG3 ARHGEF3 ATP6V1G2 BAALC CCNL1 CCT7 CFLAR DENND4A DHX35 EEF1A2 ERMARD GIMAP6 HELB ID2 IRF2BP2 KIAA0753 KNSTRN LYNX1 MAN1A2 MMGT1 MRPS11 NARS1 NFATC3 OST4 POLD3 PPIB PPME1 RNF8 RRBP1 RTTN SAMSN1 SARAF SHPK SLC30A1 SLC32A1 SNX9 TES THAP6 TMEM41B TTC32 UBE2F UBE4B VKORC1 VPS16

Column: 41598_2023_30892_MOESM3_ESM.xlsx-GSE5281-Unnamed_257
Caption: infection (Fig. 1a and Supplementary 1). Pathway Analysis of upregulated genes showed AGE-RAGE and p5**3**  Supplementary Information 3
Genes (42): ATP6V0E1 CCNH CCT4 CD55 CHCHD10 CHST11 COX6A1 DELE1 EGR1 EHD1 ENPP4 ENTPD6 HIVEP2 HMGCR HNRNPUL1 ID3 IMP4 IRF2BP1 KLHL25 MRPS12 NUP133 PALM PCBP1 PCID2 PLAA POU3F2 PPFIA1 PPIA RBM14 RPRD2 SDF4 SLC3A2 SORCS1 SREBF1 ST3GAL3 STARD3NL SUB1 TAF1D TLR5 UBE2V2 WDR81 YARS1

Column: 41598_2023_30892_MOESM3_ESM.xlsx-GSE5281-Unnamed_258
Caption: infection (Fig. 1a and Supplementary 1). Pathway Analysis of upregulated genes showed AGE-RAGE and p5**3**  Supplementary Information 3
Genes (43): AGPAT1 ARRDC1 ARSK ATP6AP1 CACYBP CALM1 CAND1 CD2BP2 CIRBP DNAJB14 EIF4A3 FAM3C GEMIN6 HADH HNRNPK HNRNPUL2 IRF2BP2 JUNB KIZ LMLN LYSMD3 MEX3C MIF MRPS10 NDUFB11 PEX16 PLCG2 RGS1 RNF7 SBF2 SDF2 SDHC SEC13 SLC10A7 SMC6 SS18L1 TBC1D20 TBC1D23 TCF3 TTC31 UBE2B USB1 ZSCAN29

Column: 41598_2023_30892_MOESM3_ESM.xlsx-GSE5281-Unnamed_259
Caption: infection (Fig. 1a and Supplementary 1). Pathway Analysis of upregulated genes showed AGE-RAGE and p5**3**  Supplementary Information 3
Genes (42): ACAA1 AURKAIP1 BBS4 BCS1L BSDC1 CBS COX7C CYTH2 DDR2 DHDDS DHX40 DNAJB11 DNAL4 FAM174A GNB2 HIGD1A INTS10 ISY1-RAB43 MAP3K1 METTL3 MEX3C MRTFA NCBP2 NEU1 NPM1 NUDT2 NUP155 PRKDC PRMT7 RAF1 RGS6 RO60 SDHC SETD5 SHPK SLC25A38 SLC30A6 SMC3 ST3GAL5 SYP WDFY2 WDR54

Column: 41598_2023_30892_MOESM3_ESM.xlsx-GSE5281-Unnamed_260
Caption: infection (Fig. 1a and Supplementary 1). Pathway Analysis of upregulated genes showed AGE-RAGE and p5**3**  Supplementary Information 3
Genes (43): AGPAT3 ARHGEF28 ASXL1 ATP6AP2 BANF1 BTG1 CAVIN1 CCNC CDC34 COX8A DDX18 DDX6 DNAJB11 DYM EEF1A1 ELL3 ETV5 HARS2 ICA1 IL4R INPP4A LYSET MED13L MFSD11 MKNK1 NFYC PARP1 PEX19 PHC3 POGLUT3 PRPF40A RAB22A RBM27 RPP40 SLC20A1 SLC30A1 SLC35D4 SORCS3 TBC1D23 UVSSA WDR62 WDR89 ZNF148

Column: 41598_2023_30892_MOESM3_ESM.xlsx-GSE5281-Unnamed_261
Caption: infection (Fig. 1a and Supplementary 1). Pathway Analysis of upregulated genes showed AGE-RAGE and p5**3**  Supplementary Information 3
Genes (42): ARPC1A BLOC1S6 CAP1 CCDC88A CDKN1C CFDP1 CNOT10 COMMD1 COX6B1 CSTF3 DNAJB11 EXT1 IDI1 MCAT MCM3AP MKNK2 MTFR1L MTX3 MZF1 NPNT ODAD3 OSTF1 OTUD7B OXLD1 PDGFRA PDLIM1 PHTF2 POLD1 PRMT1 PSME3IP1 SATB2 SLC41A2 SOAT1 ST3GAL1 SYN2 SYNCRIP THAP6 TIMM50 TTC38 UBE2N YIPF3 ZNF165
